Gene lists read by software from the paper's tables and supplementary files (Rummagene). Names were converted to human gene symbols, whatever the organism studied; row order is not kept.

Genes (24): ANXA3, APOA1, HSPA5, CFB, APCS, ANXA5, TPM1, ALB, KRT19, EEF2, FTL, SERPINA1, HNRNPK, TF, TPM2, WARS1, VIM, TAGLN2, S100A6, CFL1, NUDT16, ACTB, CPNE1, GSN
Column: 12916_2022_2339_MOESM1_ESM.docx-0-Protein
Caption: during spontaneous preterm labor, we determined the proteomes of human placentas (Additional file: Fig S**1**)  Additional file 1: FigS1. Representative 2D gel of human placental tissue after spontaneous preterm birth. FigS2. Densitometric evaluation of western blot of alpha-1 antitrypsin and tubulin α-1B. FigS3. Proteomic differences between chorionic and basal plates of the placenta. FigS4. Immunoelectron microscopy images of localization of AAT and fibronectin in spontaneous term birth placenta. FigS5. Colocalization fluorescence image of AAT and Rab7, and AAT and CD63. FigS6. mRNA expression levels after gene knockdown of SERPINA1. FigS7. Gene expression changes after SERPINA1 silencing according to RNA sequencing and qPCR. TableS1. Protein levels and statistical significance in comparisons of spontaneous preterm and term birth. TableS2. Protein levels and statistical significance in comparisons of spontaneous and elective preterm birth. TableS3. Protein identification. TableS4. Upregulated genes after SERPINA1 silencing in HTR8/SVneo cells. TableS5. Downregulated genes after SERPINA1 silencing in HTR8/SVneo cells. TableS6. Biological pathways affected by SERPINA1 silencing in HTR8/SVneo cells. TableS7. Gene Ontology Biological Processes (GO-BP) term enrichment analysis of genes affected by SERPINA1 silencing. TableS8. Gene Ontology Cellular Component (GO-CC) term enrichment analysis of genes affected by SERPINA1 silencing. TableS9. Comparison of RNA sequencing and qRT-PCR of genes affected by SERPINA1 knockdown

Genes (22): SERPINA1, HSPA5, CFL1, HP, ANXA5, PRDX4, CLIC3, SERPINB2, GSTO1, PRDX6, F13A1, AHSG, LUM, BASP1, HSP90B1, ANXA4, CLIC4, EZR, EFHD1, S100A6, WARS1, ERO1A
Column: 12916_2022_2339_MOESM1_ESM.docx-1-Protein

Genes (33): TF, AHSG, SERPINB2, ANXA4, HSP90B1, GSN, CLIC4, CLIC3, S100A6, EZR, PRDX6, CFL1, PRDX4, ERO1A, CFB, TAGLN2, FTL, TPM2, HP, ACTB, HSPA5, NUDT16, EEF2, ANXA3, VIM, CPNE1, WARS1, F13A1, HNRNPK, BASP1, EFHD1, APCS, GSTO1
Column: 12916_2022_2339_MOESM1_ESM.docx-2-Protein

Genes (53): ACTC1, CCN1, MYL7, GBP1, GLIPR1, EFR3A, ARHGAP20, SH3RF2, CXADR, TGFB2, GADD45B, SLIT3, IGIP, NFIB, S1PR1, B3GALT2, LPP, LCLAT1, LCP1, ZC3HAV1L, MET, ANKRD1, PAWR, EDN1, FSTL1, SLC26A4, MSRB3, ACTG2, SORBS2, TENM2, VGLL3, PLCB4, COL8A1, RECK, CD274, ARHGDIB, TAGLN, RASGRP3, TNC, CCN2, SETD7, SLIT2, GJA5, FBXL17, THBS1, FGF1, OSTM1, EDIL3, RGS4, COL4A1, CALD1, CADM1, SYNPO2
Column: 12916_2022_2339_MOESM1_ESM.docx-3-Gene_name

Genes (74): NECAP1, CFI, GRAMD2A, ADRA1D, GRIN2C, PROM2, ALDH3B1, MVP, FAM3C, SERPINA1, CEMIP, TSPAN10, H1-2, CDH10, SULF2, HOXA1, TM7SF2, CYGB, PTGES, CXCL6, BDKRB2, TDG, ST6GALNAC2, YJEFN3, MYO15B, MELTF, ISG20, NMB, TP53I3, CDKN1A, GNG7, PANX2, SERPINF1, KLHDC2, IQCN, INPP5D, DPY30, GDF15, TOMM34, NDRG4, NECTIN4, SFRP1, IL1B, PRAF2, H2AC6, SFXN2, TTC1, BST2, MRFAP1, SDSL, KANK3, CCDC85B, DQX1, RCOR2, PROCR, H2BC12, RASSF3, CLMP, IL1R1, CXCL1, ITGAX, CEACAM1, NCEH1, SLC25A10, CLCA2, KCNN1, H2AC19, TUBB3, TNFRSF9, LOC102724334, TMEM230, CXCL8, CD68, CMBL
Column: 12916_2022_2339_MOESM1_ESM.docx-4-Gene_name

Genes (5): SERPINA1, SLIT2, ACTG2, CEACAM1, FN1
Column: 12916_2022_2339_MOESM1_ESM.docx-8-Gene_ID

Genes (21): APCS, WARS1, HNRNPK, ANXA3, FGB, KRT19, OCA2, APOA1, LUM, ITIH4, GSN, EEF2, CLU, S100A6, TPM2, CFB, FTL, SERPINA1, ALB, TPM1, CFL1
Column: 12916_2022_Article_2339.nxml--Protein
Caption: placenta, the basal and chorionic plates, revealed different protein expression profiles (Additional file: Fig S**3**)  Proteomic changes between chorionic (Ch) and basal (Ba) plates of human placenta in spontaneous term (T) and preterm (P) birthPAATALBANXA3APCSAPOA1CFBCFL1CLUEEF2FGBFTLGSNHNRNPKITIH4KRT19LUMS100A6TPM1TPM2WARS–

Paper: PMC9047282
